Paper: PMC11555028
Source: Rummagene, which extracts columns of genes from supplementary tables. Genes are given as human symbols even where the study used another organism, and not in the table's order.

Column: ENE-31-e16506-s005.xlsx-S12-Table_S12_Gene_annotation_results_for_significant_SNPs_p_5e-8_associated_with_liver_enzyme_activity_in_females_and_males_using_FUMA
Genes (1322): BORCS7, TRIM10, DDX17, FER, CATSPER2, TNFSF12-TNFSF13, TXNL4B, TMEM9B, CGGBP1, ZNF512B, CCHCR1, ACACB, RIC1, TM6SF2, DEFB134, FGFR1, RREB1, SYTL4, FRK, STRC, YY1AP1, SERPINA10, KLHL18, TAB3, TMEM258, SRCAP, CLCNKA, PCNP, MYO3A, RAD51AP1, TTN, LIPC, ENTPD6, ODF2, MUC6, GMIP, IL1RN, MPV17, SLC10A6, CISD2, OR2B11, ZSCAN31, PRKCA, ITGA1, GPS2, SPTAN1, MEOX2, GZF1, TET2, OR2B2, ANK1, GNL1, KIF17, APOE, CDK12, SFTA2, CDCA2, NBEAL2, PTN, SULT2B1, PTBP1, ADAM30, PXK, RUNX1, H2BC15, EIF5A, TSEN34, NDUFA3, FAM131C, TMEM184C, PDE4C, ZKSCAN8, SUPT5H, FAM43B, CTNND2, CPLANE2, NUP133, LRRFIP2, CCNG2, OSCAR, ALPL, SLC2A4, UBE2Q1, NDUFA13, FOXP2, MAL2, STARD3, CTSS, CASKIN1, ARHGAP39, TYK2, SLCO1B1, WSCD2, HSPG2, PIGQ, FDFT1, MARVELD3, ARFGEF3, CABIN1, ATRN, ADAMTSL2, EFNA4-EFNA3, ANXA9, TJP1, PGAP4, C11orf16, HLA-DPA1, GPATCH1, ACAD11, UTP25, AHNAK, NRBP1, RASEF, ESPL1, UNC13B, C6orf62, PMPCA, C4orf17, CAMKK2, PHLDB1, FRMPD4, MLXIPL, IRF2BP2, DCBLD2, KIF9, NEU1, GOT1, HMGB1, SH2D5, CEBPG, AP1B1, IFI30, FSCN2, GRM8, NCOA2, MYO1B, PEPD, NRXN3, DPEP1, FBXW4, PCCB, SLC35A4, LRMDA, SLC35B1, EML2, FBXL17, U2SURP, IFITM1, APOC1, PLA2G4F, SEC16A, PBX4, APOH, WHR1, UGT2B11, ZGPAT, SEC16B, MICAL3, BHMT2, GANC, LINGO1, MLPH, GPSM1, ATF6B, NCMAP, ZNF337, ALDOB, CBY1, ADGRA2, SKI, EFNA3, SP7, SOS2, RGL1, GSTM2, UNC119B, COLEC11, RPS6KA3, EGLN2, CELA3B, GPAM, TRAF7, FXR2, C17orf58, AGER, ARPC2, ONECUT2, ACTL8, NLRP5, P2RX7, JARID2, ARNT, NPTN, TLN2, KIAA0319, METAP1, B4GALT1, GCSAM, GPBAR1, NDST4, ZNF93, FAM227A, PTGES3, BUD13, MED24, RIN3, LRRC75B, C6orf15, ADH4, SLC7A6, RGPD4, KMT2A, HEYL, SCD, LDLRAD2, HLCS, PLPPR3, MFHAS1, LRRC14, NUAK1, PABPC4, CUTC, PARP2, TRIM5, FBXL20, TSC1, HSPA1B, UTRN, MYO5B, SNRNP48, SLC35G5, KLHL8, DNLZ, SLC39A12, THBS3, IMPG2, CRMP1, LMTK3, INTS8, ZNF165, GTPBP1, WDR12, CDYL2, CALCOCO1, MYOM3, HYLS1, DOCK3, FCGR2B, ACOT13, TMPRSS11E, ZNF483, HACD1, KRTAP19-3, NNT, HBP1, ATXN1L, ATP8B1, ABCC3, TXLNB, GUCD1, CARD14, C4B, PTPRR, SETD4, ZNF184, NCAM2, ZNF14, ZNF221, PPP1R1B, ZMIZ1, SPHK2, MSH5, DENND2B, APBB3, MTERF2, SURF4, TTC28, FTO, IL31RA, ATP5MC2, C1D, CYP20A1, CDC6, ALDH1A2, SNRNP35, ZNF429, SLC8A1, RTN4, SPEM2, ABRAXAS1, NR3C1, RGS3, ZNF223, LY6G6C, SURF6, SLC17A4, SAMD10, UGT2B15, AOC3, SUFU, MTARC2, C2CD5, GJD4, TRIM15, HR, GABARAP, COLEC10, HLA-DMA, FADS3, ABCF2, CFAP61, DHRS9, HGFAC, LEPR, XIRP2, NOTCH3, PRRT1, RAB26, HLA-DPB1, FGF14, MCM8, RFESD, ZNF274, DMGDH, DDT, SLC9B2, APOL1, MAPRE2, MUC22, FOXN2, RABEP1, SLC68A1, MICB, EHMT2, KIF22, FCHO1, BTF3L4, SLC35G2, KDM4A, SVIL, CCDC97, C4orf51, SENP7, OR2J2, SLC2A6, KRTAP4-6, HLA-G, CXCR6, MACF1, PGGHG, BTLA, NPHP3, ARL3, LRRC43, ZKSCAN4, CDSN, HLA-DRA, PTPN23, PTPRF, FHIT, TNFSF11, SLC4A1AP, EPHA2, PSMD13, RBFOX1, SLCO1B3-SLCO1B7, CNNM2, STAT5B, CELA3A, EXOC3L4, HSF1, SCLT1, ZBTB7C, C8orf74, CLDN7, LY6G5B, HLA-DRB1, MGAT5, DYRK4, RCL1, YJEFN3, SHROOM3, SERPINF2, SLC5A7, L2HGDH, CDK6, HIF1AN, RUFY1, RORA, DPEP2, RALGDS, PHETA1, SLC6A2, TSBP1, ZNF827, DDRGK1, OR11A1, TNFRSF11B, TENM4, ROBO2, CDH9, KCNJ14, SFXN2, NYNRIN, CTDNEP1, TUBB, PPP1R16A, TRIM6-TRIM34, HNRNPUL1, KDELR3, SMARCD3, COQ5, COL4A2, CRISPLD1, CD300LD, TAP2, ATF7, INHBC, MET, ENTR1, OR8U1, ESR2, MMAA, ZHX3, PANX1, ACKR4, STXBP4, SGSM1, SPATA31H1, POLR3H, RBMS3, ERLIN1, ACAP1, ACTR5, PPP6R2, IFI27L1, ABHD6, STARD9, CUX2, TDP2, SPTBN1, ZNF34, CETN3, BLOC1S2, IL6R, ARAP1, CARD6, POLR3A, ZSCAN12, DDX28, SLC45A4, PGBD1, ANO3, ATP13A1, RP1L1, NLRP8, CD3G, EIF3F, AKAP8L, RPP14, RPL6, UPB1, TSSK6, PTPN11, AFM, COL23A1, ZMYM4, CDKL1, CNTD1, DICER1, RPTOR, AMN, NTN5, CARMIL1, TENT5B, TMEM263, NRM, KDM4C, TBC1D32, TENM2, DDTL, DEFB121, GPSM3, JMJD1C, CARF, GTF2H4, ADCY4, TONSL, RIPK3, CDC42BPB, TMEM171, ADH6, DLG5, TGFB1, TRIM68, TP53, MPIG6B, TREH, LAMB1, IFITM2, ANPEP, SUN2, SEC31B, MMP8, PBX2, ATXN2, SUGP1, PPP1R15A, SLC51A, GBGT1, WWOX, IFITM3, MSH2, HLA-DMB, MANBA, PKN3, DDX25, ST3GAL3, GATAD2A, GCKR, CCT2, ERI1, FRMD6, MTMR9, SQSTM1, SETD2, GSTT2B, TOMM22, MYRF, PIR, HS3ST4, KIAA1549, PRORP, COBLL1, INPP5E, B3GAT1, ARMC6, BRAP, CLSPN, RPL24, LZTS3, KPNA2, TRPM1, MIEF1, ARHGEF19, PGF, ZPR1, CDCA7L, RIPOR2, RPL7A, ATP6V0A1, CLDN23, ZFP3, SIPA1L3, SNX17, SPATA21, ASS1, RFPL1, HAPLN4, CENPE, NUCB1, DEFB135, PKD1, RNF175, B4GALNT3, NUP155, TRIM6, MUC21, KANK1, DHODH, CDH8, SDK1, HFE, TAF1D, ADAM2, PARVB, BORCS8, IQGAP3, RPUSD4, TULP2, LY6G6F-LY6G6D, LY6G5C, A1CF, CSNK1E, RASGRF2, TP53INP1, ARHGAP25, KRTCAP3, SCGB1C1, SURF2, BAG6, PDSS2, DHX38, TDRD10, ZNF654, PKHD1, SYNE2, SLITRK2, PIGV, SH2B3, FADS2, KANSL1, AKR1C4, IST1, RNF4, PRPF31, SLC14A2, SRP14, DUS2, ERBB2, EFNA1, ELP5, MRC2, MTTP, SKIC3, ELP4, TSC2, ITPA, ZNF250, OSGIN1, SLC16A13, TRIM46, LSM2, NOX4, ARHGAP10, SLC17A1, IFT172, ACADVL, CTSB, MAPKAPK5, SIRPA, MAMSTR, ZNF469, HLA-DQB1, ICA1L, CDA, ARID1A, MAN1A2, MPV17L2, CYP2A6, LPCAT1, GPLD1, SERPINA1, ABCG8, SCGN, ZPBP2, HSD17B6, USP13, POLR1A, BET1L, C12orf43, TEKT1, MRNIP, SPATA9, MOSMO, TIMP4, ZSCAN9, FUT1, DYNLRB1, ADORA2A, ACSL5, MSTO1, WHRN, CD276, PSORS1C1, TNFAIP2, PPP1R18, NDUFAF6, MYT1L, MLXIP, BPTF, WNT8B, HLA-DOB, COG5, TBL2, BABAM2, CABP1, RBCK1, LIFR, TRIM22, POLR2F, OSBPL1A, SLC17A2, SCAP, FCHSD2, GABBR1, FEN1, ZNF16, ZNF513, ABI2, CAPN3, RPL22L1, UBD, LENG1, DPH6, SNAPC4, SAMM50, HSPA4, TACR2, TCAP, GSDMB, CREB5, ALDH5A1, GRIN2D, MAPKAPK3, PPM1G, ZBTB40, VPS13A, XKR6, TMEM132D, HP, SLC44A4, C6orf136, DDX39B, COL4A1, VWA7, SEM1, BCL7A, URB2, GINS1, SPTBN5, ARMH3, CCDC12, HLA-DQA1, PNKD, MSL2, HSD17B14, UGT2B7, STAG1, MAP1S, ZNF572, CYP2A7, SHBG, VPS28, GCH1, STAM, SURF1, ANKS1A, TRIM8, DGKB, PCBP2, AKAP11, PRSS55, CYP2B6, WIPI1, MUCL3, PFDN5, HLA-DQA2, ZFTRAF1, TNKS, AP1G1, TRIM39-RPP21, PKN2, RAB4B, NELL1, KIAA0930, SRRM1, HECTD4, ALOX12, SYNJ2, SH3BP5, APOL3, OR10G2, ASGR2, DCDC2, DDR1, ADH1B, ZNF804B, SLC38A8, RPL18, FOXRED1, AKIP1, HLA-DRB5, KDF1, EFNA5, FLOT1, NEK2, SLC50A1, MED22, MUC16, LARP4B, CYP21A2, TRIM34, ADAMTSL1, KCNIP2, CARD9, SLCO1B3, RAB3A, PSD, DOCK4, LRRC4C, BICC1, FRAT1, ABCF1, ABCC2, TXNDC11, WBP1L, FAM167A, TNXB, PIWIL3, ARPP21, ACTMAP, PITX3, PYGB, PTPN13, RAP1GAP, GPANK1, ROR1, KRTCAP2, MRS2, MYG1, SOX10, PLA2G15, NOL4, SHE, MRPL33, MLH3, CACNB2, GTF3C2, NIBAN1, MS4A4A, SACK1E, ARHGAP20, PPARG, ROBO1, GLIPR2, DDAH2, TRIM40, TOR1B, EIF5A2, SH3GLB2, CSF1, POC1B, ACADS, HSPA1A, VARS1, CDC42, COMMD5, NOLC1, SPEN, MYMK, ELP6, PLCL2, ENDOG, PRKAR2B, FCGR3B, AAAS, ADAMTS13, CLEC4F, NELFE, LY6G6F, DAGLB, MTIF2, TNFSF10, SIRT3, MLIP, MLEC, GBA1, TRAF3, FLG, TMEM116, NRBF2, NR3C2, SUGP2, NUP188, LRRC24, GPRC5C, CD3D, OR52A5, SZRD1, KRTAP19-1, FANCL, PINK1, DNMBP, OR5V1, ADGRL2, PHF23, UBE4A, JOSD1, ST3GAL6, GATA4, LAG3, H3C12, ARL14EP, BCAT2, KIFC2, CHUK, CFB, ST3GAL4, BAZ2B, SOX9, GPT, UTP20, TTYH1, USP43, RHPN2, ALPK2, NRSN1, WNT4, ZNF101, SPOUT1, PRPF6, NOTCH2, MIA, IFT46, SLC1A3, GSTT2, NEFH, GRIN3A, OASL, ARRB1, SIGLEC9, FGF21, EHF, PGAP3, SLC16A2, FERRY3, SNRPD3, APOA5, TMC4, PMFBP1, VN1R4, C8orf82, TMEM67, BTNL2, ALK, DNAH2, ZNF517, STARD10, HP1BP3, TNK1, CACFD1, FAM117A, ATP6V1G2, PARM1, SPAG16, ZDHHC18, PNMT, HLA-B, IAH1, PRRC2A, ELOVL6, TRIM31, GSDMA, ALS2CL, AGMO, AXL, RBKS, AGPAT1, ZNF800, TNPO1, MLH1, REEP3, PCLO, WDR81, MCCD1, CCDC77, EIF4G3, RAD18, GSTM1, EIF2AK4, CCSER1, OBP2B, KDM5A, ASGR1, CFTR, CPN1, C12orf56, BAZ1B, AKT2, RGS6, ERMP1, TAP1, MICA, FCHO2, CHRNA6, PPP2R3A, CLK2, ARHGEF28, GTF2B, CLDN11, NMT1, SPPL3, GPR180, COQ8B, DBP, ACAD10, NAA25, GOT2, SLC22A23, ZNF76, BMP8A, RNF5, MTARC1, FSIP2, PNPLA3, GBF1, ZNF106, ZNF391, SPIRE1, FCGR3A, TFPT, ZNF821, CNNM1, ITPR1, H2BC4, TLCD2, LRBA, GPR83, BAG3, LDB1, ABHD16A, CCNE2, COL25A1, CBR1, ABCB11, ASH1L, ZER1, LGI3, CLIC1, TRIM59, PDE6B, LITAF, EFHD1, CRTC1, ZNF280D, PPP1R3B, NT5DC1, NLRP3, VSX1, AMOTL1, SLC2A2, GGT1, MAST3, NEURL4, NBEAL1, DEFB119, COL11A2, KIAA1614, DVL2, TANC1, RECQL4, RASIP1, IKZF3, SLC33A2, PPT2, HEPHL1, C10orf90, XAF1, SIGLEC1, GLIS3, FARP1, MAU2, DNAJC13, ATF1, ABCE1, ACOT9, PPP4R4, KIRREL3, PUM3, SLC25A28, ARHGEF6, TMEM95, SLC38A11, POLR1H, WDR37, REXO4, EGR2, SLC9B1, SNX27, NCK1, OGA, CWF19L1, GMNN, CYSLTR2, PDHB, VRK2, DCST2, CCR9, CDH13, DDX6, KRTAP19-4, SNRPA, SCAMP3, ABHD12, CDO1, ADIG, CHAC1, SERPINA6, NUMBL, PSORS1C2, HNF1A, BRCA2, ACOX2, PRMT9, ZKSCAN3, USP48, HERPUD1, ZNF318, GON4L, CSNK2B, AGO4, SRPRA, NFATC3, EIF4E, SKIC2, CHEK2, EDEM3, CCDC170, MSRA, TCF19, SLC6A13, TRIB1, HLA-DQB2, VARS2, ADAMTS7, TM4SF4, BRD2, LZTFL1, UBE2D3, GRWD1, PREX2, UGT2B28, HSD17B13, DLG4, LAMA2, TUBB3, MUC17, HPR, FABP1, CLCNKB, FNDC4, YBX2, DMTN, CA11, NEURL1, CYP26A1, RALYL, ZNF256, DCPS, BLK, RAB3IP, NCAN, ADAT2, MUC1, C1QTNF1, SOX6, ACTR1A, RNF20, ARID2, NUDC, C2, DMC1, NANP, TM4SF18, POU5F1, ACTG1, CILP2, LEMD3, ITPKC, RPL21, TMBIM1, BCL7B, ATP11A, HERC1, FOXH1, TOMM40, MTX1, STKLD1, NCR3, TRIM26, C4orf36, FUT2, ECE1, PLCL1, KCTD6, SLC17A3, MEAF6, PLA2G6, TNFRSF11A, NOTCH4, ADAM15, NECTIN2, OR2C1, FADS1, NEIL2, HMSD, MTRF1L, MBOAT7, NLGN2, IFITM5, RUNX2, MACROD2, TIRAP, RFLNB, CDKAL1, ADCK1, DNHD1, ATP5MG, BCL6B, AP3B1, HECW2, SERTAD2, EPM2AIP1, CPLANE1, DDOST, ZNF365, TTC3, ABCG5, ENTPD7, RNF39, ADGRD1, EPHA8, EIF2B4, ZNF512, TBK1, CNOT3, PHLPP2, TRPC4AP, ATF7-NPFF, OR12D3, WNK4, TRAFD1, EVC, PKD2L1, C3orf52, ERP29, SLC30A10, TCF12, IZUMO1, RAPH1, NEDD4L, GPN1, PDGFB, RAG1, FCGR2A, ZNF251, TRIM39, ADGRF1, RAPGEF6, C1orf216, ALDH2, MED1, ASTN2, GPX6, FOSL2, TECTB, DEFB136, NBPF3, NT5C2, ADAR, PSMB9, CLDN34, NFATC4, DGKZ, KYAT3, CEP68, AFF1, ANXA3, PCYT1A, RIMS2, PDE1C, PINX1, HKDC1, KIAA2012, MMP15, RPL8, SOX7, SPAG1, TGDS, SFSWAP, PAOX, FBXO42, DEFB123, RORC, RASAL3, ZNF45, SPECC1L, HLA-C, CCNB2, PLEKHA4, SH3D19, USP12, EGFL8, HPSE2, R3HDM2, ANAPC5, SEL1L3, ADH5, TRIM27, TNFSF12, NSUN6, STAT2, GPR143, FYCO1, ATAT1, CDH18, APOM, NINL, PTPRD, SIRAL1, AKNA, UBE2E3, PDE7B, SPOCK1, DGKH, ESRP2, GABRR2, TMEM236, LCORL, SLC39A4, CLEC10A, HBG2, GTSE1, EFNA4, HS6ST3, TRMT10A, SLC25A42, GFI1B, GOLPH3L, ZFYVE28, NEUROD2

Column: ENE-31-e16506-s005.xlsx-S12-Unnamed_9
Genes (1323): SHE, SURF6, EDEM3, TTC3, SH2D5, IZUMO1, RALYL, GCH1, ABRAXAS1, CASKIN1, MPIG6B, SLC51A, SCGB1C1, NOLC1, GANC, PIR, WDR12, SLC39A4, HLA-C, HSD17B14, NDUFA3, ZNF251, GGT1, ROBO1, OGA, NUP188, ADAM30, SCD, SP7, ERBB2, GPX6, HERPUD1, AKAP8L, GMNN, CDO1, TTYH1, NAA25, SUGP2, TDP2, MSL2, COQ8B, PCBP2, TACR2, JOSD1, ZPR1, ZKSCAN3, ASH1L, GPANK1, MLH3, SENP7, CALCOCO1, FADS1, RPP14, SLC22A23, RBFOX1, KCNIP2, DNAH2, PLCL2, KDM4A, GATA4, APBB3, ACTL8, SPATA9, RFESD, MEAF6, PARM1, GSTM1, ZNF93, PTPN13, DCPS, JMJD1C, MACROD2, WBP1L, IMPG2, MRS2, RGS6, AGMO, GZF1, RCL1, NECTIN2, ATXN1L, ZNF469, ARAP1, ATP11A, ACTR5, HLA-DOB, TDRD10, GTPBP1, METAP1, COG5, SLC45A4, FDFT1, DGKB, FBXL20, CRISPLD1, MED1, CARD14, FHIT, USP48, RIMS2, AKR1C8, ONECUT2, COQ5, UTP25, GON4L, ARRB1, DDOST, FOSL2, ABCB11, MUCL3, ENTR1, C6orf62, FAM117A, STARD9, UPB1, LRRC14, TRIM59, ZNF184, HKDC1, KANK1, GRIN2D, ALK, SLC17A2, PRRC2A, SETD4, RNF5, CYP21A2, PANX1, BTF3L4, RPTOR, NLGN2, KANSL1, WWOX, SH3GLB2, BTNL2, CDKL1, FCGR2B, TJP1, ADH4, XAF1, BOP1, DPH6, RIN3, CELA3B, BAG6, OR2B11, HLA-DQA1, FUT1, C4orf17, CLCNKB, NUAK1, DDX39B, GUCD1, TREH, ABCF2, MUC17, PINX1, EFNA1, LRRC24, MYT1L, RAB3A, PPM1G, ACOT9, ABCC2, BLOC1S2, CDC6, NT5DC1, CDK12, CISD2, NCOA2, MMAA, MED24, MUC16, PLPPR3, KDM5A, GPSM3, RASAL3, ZDHHC18, AP1G1, HLA-DRB1, HEPHL1, ZNF429, SURF2, TOR1B, KIAA1549, CCDC77, CDSN, NLRP5, SERPINA6, FOXH1, CPLANE1, LEPR, FER, SH2B3, TSBP1, RORA, EIF2B4, EIF2AK4, EML2, KDELR3, TYK2, CUTC, TOMM40, TRIM15, TNFAIP2, TSC2, FTO, TRIM68, ALDH2, NCAM2, PABPC4, PCLO, CACFD1, TENM4, GTF3C2, XIRP2, LZTFL1, A1CF, DOCK4, SGSM1, PPP1R18, CENPE, SERPINA10, NYNRIN, TCAP, LRRC43, ASGR1, RP1L1, FBXO42, SNX17, NRBF2, AKIP1, TRIM6-TRIM34, ZSCAN12, OR10G2, B3GAT1, GSTT2, ZNF512B, BPTF, ARFGEF3, HYLS1, FCGR3A, INTS8, PSORS1C1, SVIL, CCDC97, DICER1, UBD, AGER, MCM8, ADH5, TECTB, STARD10, SOX6, POC1B, ANAPC5, SLC2A6, EGFL8, SFTA2, NPHP3, INHBC, SLC38A8, H4C13, ACTR1A, STRC, CBY1, APOC1, ARPP21, CSNK1E, ZMIZ1, ARMH3, PKN2, OBP2B, ITPR1, NDUFA13, SLC68A1, TMC4, FANCL, C10orf90, TNPO1, MSH2, SLC6A2, IAH1, TM6SF2, PIGQ, AGO4, ARMC6, WDR37, TAP2, CA11, NEIL2, GSTM2, ZNF654, OR52A5, UNC13B, KLHL8, BLK, OSBPL1A, ODF2, GBF1, STAT5B, FBXL17, TBL2, ADAMTSL1, HECW2, GTF2B, NOTCH3, PINK1, ROR1, C1D, KMT2A, EGLN2, ADAM2, PRKAR2B, PTGES3, BMP8A, ZNF517, RGPD4, ST3GAL3, ABHD16A, URB2, TET2, TMEM258, AP3B1, ADGRL2, APOL1, DHRS9, PPP1R15A, WNK4, DHODH, GBGT1, CABIN1, HP, PIGV, MFHAS1, MACF1, SLC25A42, VWA7, DBP, GPT, RAB26, LEMD3, SUN2, ANKS1A, USP12, LENG1, HERC1, VRK2, TNKS, WHR1, ZNF34, GLIPR2, CEBPG, GPR83, RALGDS, ZFYVE28, CATSPER2, ARL3, YBX2, FLG, PDSS2, CD276, RUNX1, MLXIP, OR5V1, TNXB, NCMAP, TRIM8, NCR3, ARHGAP20, IQGAP3, R3HDM2, SNRPA, LY6G5C, ZNF250, PTPRF, TRIM31, SRPRA, LPCAT1, ZER1, CBR1, PRRT1, BCL7A, SRP14, COL4A2, EIF4E, ABCF1, RPL18, ELP4, HP1BP3, CDA, RGS3, DNAJC13, SUGP1, NEUROD2, PKHD1, CCR9, CFTR, C3orf52, TSC1, UNC119B, MCCD1, PARVB, MRC2, TNK1, SIGLEC9, LAMA2, ELP6, ASTN2, SPHK2, SLC7A6, SCAP, TMEM132D, PSORS1C2, BORCS8-MEF2B, DEFB123, GABRR2, HSPA1B, FRMPD4, DLG4, HSPA1A, EGR2, ZNF513, B4GALNT3, ZNF256, FCGR2A, DEFB134, DGKZ, ZKSCAN4, ZBTB40, NCAN, FXR2, TRIM39-RPP21, ASGR2, SLC35G5, ZNF391, GOT1, STXBP4, RAD51AP1, RASIP1, FBXW4, SPECC1L, APOA5, DDRGK1, TRAF3, TRIB1, CAMKK2, ZPBP2, DCBLD2, IFI27L1, TM4SF18, HSPA4, CAPN3, SERTAD2, NELL1, SLC33A2, ARHGAP25, FADS3, MEF2B, SKIC2, GABBR1, EFNA3, COMMD5, PTPRD, HS3ST4, PHF23, TRPM1, RPS6KA3, AKNA, TULP2, RPL8, SLC9B2, DENND2B, UGT2B7, SLC6A13, RAPGEF6, FLOT1, GCKR, ADORA2A, RNF20, GCSAM, NT5C2, PIK3R2, UBE2Q1, GLIS3, LRRC75B, LCORL, TMEM184C, LMTK3, ZSCAN31, SKIC3, GBA1, MS4A4A, TENT5B, ALPK2, CABP1, IL6R, ATP5MC2, SH3BP5, ACKR4, MLEC, SPOCK1, MYO1B, NUCB1, UBE2D3, PMFBP1, ASS1, PEPD, KCNJ14, FEN1, SCAMP3, CDYL2, GOLPH3L, TRIM10, HLA-DMB, TXNL4B, PTPN11, OR11A1, KRTAP19-4, TRIM22, NMT1, CDH8, PNKD, BCL6B, EIF5A2, SH3D19, OR12D3, MPV17, PPP1R1B, RABEP1, ERI1, TNFRSF11B, CARMIL1, MOSMO, BHMT2, PRSS55, SIRAL1, SPTBN5, PREX2, MAN1A2, TMBIM1, FCHSD2, MARVELD3, TNFRSF11A, GPSM1, DLG5, DDAH2, NRSN1, KIF17, GSDMA, CDCA7L, ATF7, FSCN2, LSM2, PMPCA, AKR1C4, RBMS3, MTRF1L, ZNF280D, COL23A1, CNOT3, RAP1GAP, AFF1, FOXN2, PPP6R2, ADAMTSL2, SYNE2, SLCO1B1, HNF1B, ALOX12, FADS2, U2SURP, C4orf51, ZKSCAN8, ABCC3, KLHL18, OR8U1, C12orf56, ZNF821, COL4A1, SIRT3, TRIM27, SEL1L3, C12orf43, MLXIPL, DMC1, REEP3, NCK1, C4B, NPTN, ZGPAT, SAMD10, ADAR, LRMDA, PCYT1A, STARD3, TGFB1, THBS3, ESPL1, HIF1AN, INPP5E, HMGB1, TRAF7, CCNB2, SAMM50, VPS28, SLC9B1, SLC44A4, BRD2, ZNF365, ZNF76, DEFB119, CSNK2B, TP53INP1, TMEM116, ACTG1, SPTBN1, APOM, AMN, LARP4B, PRORP, NOX4, CFAP61, HLA-DMA, H3C12, PRKCA, PSD, MAPKAPK5, ADAT2, APOE, SLC2A2, ZBTB7C, DVL2, RPL22L1, TNFSF11, KYAT3, CETN3, RBKS, NTN5, TRAFD1, EPHA8, CCSER1, AFM, ZNF106, KIRREL3, PARP2, CPLANE2, BCAT2, HNF1A, TSSK6, ZNF223, DEFB121, PLA2G6, LDLRAD2, HFE, NDUFAF6, VSX1, TNFSF10, GMIP, MIEF1, PRMT9, EIF3F, GPAM, RASEF, C1orf216, CNTD1, EPHA2, NR3C1, PCNP, SLC14A2, SNRNP35, ADGRA2, VPS13A, MYG1, SIGLEC1, NSUN6, MAMSTR, MYOM3, MSTO1, BAZ1B, LIPC, HLA-DQB1, LRBA, DPEP1, COL11A2, VN1R4, YY1AP1, WHRN, C6orf15, CHRNA6, SPEM2, BET1L, C1QTNF1, HLCS, NANP, AXL, PPT2, LIFR, MICB, ADGRF1, LINGO1, ABHD6, ARHGAP39, DEFB135, AKAP11, TRIM40, HSD17B13, BAZ2B, ALS2CL, NDST4, CCNE2, RASGRF2, HNRNPUL1, FOXRED1, RAD18, TNFSF12, CYP26A1, PGAP4, XKR6, MMP8, MAPRE2, RPL6, FGF14, SHBG, SZRD1, ZNF221, BICC1, LY6G5B, ZNF800, POU5F1, WNT4, WNT8B, GOT2, MRC1, KPNA2, RIPK3, NIBAN1, DDX28, ACACB, CTSS, ADIG, PDE6B, ANK1, PUM3, MIA, IFITM5, PBX2, GFI1B, FAM43B, ADH1B, TLN2, POLR2F, NOL4, PHLPP2, ACAD11, AGPAT1, DPEP2, LY6G6C, TENM2, HECTD4, ARID1A, NELFE, NRM, CNNM2, TMEM67, SURF1, NBPF3, FCHO2, TXNDC11, ARNT, ENTPD6, CARD6, GSDMB, ATF6B, UGT2B11, STAT2, DYNLRB1, PLA2G15, HACD1, PPP1R16A, RFPL1, SLC38A11, ADAM15, AHNAK, CYP2B6, C17orf58, PLCL1, TAB3, IRF2BP2, ELOVL6, ZSCAN9, GPN1, ESRP2, PPP2R3A, SLC17A1, KIFC2, BABAM2, CEP68, TCF12, PGGHG, DAGLB, B4GALT1, BRCA2, PAOX, ZNF14, TXLNB, GRWD1, CCNG2, MGAT5, TRIM6, SERPINF2, MPV17L2, NEU1, SEC16A, OR2C1, CFB, C11orf16, MAST3, PKD1, ZNF45, GRM8, TOMM22, PSMB9, KIF22, P2RX7, PTPN23, ATP13A1, DNMBP, PTBP1, RUFY1, FAM167A, HR, RAB3IP, DDX25, ACSL5, CLK2, REXO4, FCGBP, TMEM236, CCDC170, ZNF165, PDE1C, FCHO1, NOTCH2, CXCR6, PTN, GTSE1, SNAPC4, LY6G6F, CLDN7, SOX9, ADCK1, ATAT1, IFT172, ERP29, ICA1L, DDT, AMOTL1, MAPKAPK3, CLIC1, SLC35A4, BORCS8, VARS2, SPOUT1, C2, GPATCH1, KCTD6, RGL1, ARPC2, MUC22, CD3G, DCDC2, ZNF483, NRBP1, ARHGEF28, PYGB, MICAL3, CDH18, ROBO2, NLRP3, AAAS, ABCG8, BTLA, CDH13, RBCK1, ERMP1, NUMBL, PPP1R3B, TMEM95, DCST2, ZFP3, KIAA0319, ADH6, TMEM9B, TANC1, CUX2, HSPG2, OR2J2, FRMD6, BUD13, APOH, MYO3A, ACAD10, HGFAC, UBE2E3, ATP5MG, COLEC11, ARID2, MYO5B, CHUK, SLC1A3, EHMT2, KRTCAP2, CLDN11, CLDN23, CREB5, ST3GAL4, OR2B2, PPP4R4, C6orf136, DUS2, TMEM171, SPAG1, SLC8A1, SUPT5H, PBX4, ZNF572, HBG2, SEC16B, VARS1, LAMB1, TRIM5, NEURL1, POLR3H, NBEAL2, SPIRE1, ITGA1, SLC30A10, ABCG5, ADCY4, FRK, CDC42BPB, ABCE1, SKI, MET, HLA-B, MANBA, DGKH, PRAG1, GPBAR1, PGBD1, COBLL1, BAG3, WDR81, SRRM1, HS6ST3, IFITM3, GPR143, ACOX2, TBC1D32, FSIP2, ABI2, EFNA4, TRMT10A, EPM2AIP1, IFITM2, DEFB136, SPATA31H1, ITPKC, MTMR9, SOX7, FGF21, ZNF827, PRPF31, TBK1, TUBB, CDK6, MUC6, GABARAP, TIRAP, STAM, SPATA21, MBOAT7, ERLIN1, LAG3, KDM4C, GALNT13, SUFU, CYP2A6, ZNF804B, UBE4A, CTDNEP1, GTF2H4, HEYL, RAG1, ADGRD1, SETD2, NINL, TSEN34, GPLD1, FAM131C, SLC17A3, C4orf36, PIWIL3, SQSTM1, FABP1, HSF1, ACOT13, DHX38, CDH9, FNDC4, DMGDH, PPARG, SRCAP, KRTCAP3, ALDOB, IFI30, KRTAP4-6, RREB1, SNRPD3, ESR2, FOXP2, HLA-DRA, SIPA1L3, PSMD13, PGAP3, HPR, CYSLTR2, TRIM46, LDB1, TAP1, ZNF16, ACADVL, ADAMTS13, TAF1D, SCLT1, MTX1, COLEC10, ALPL, NFATC4, DMTN, PDE4C, WIPI1, PNMT, CCDC12, ZNF274, PXK, ALDH1A2, ACTMAP, NBEAL1, TIMP4, CHAC1, CARD9, SDK1, SPAG16, ACADS, PGF, SULT2B1, MLH1, FUT2, GPRC5C, RPUSD4, KRTAP19-3, CLCNKA, CYP20A1, STKLD1, ZNF318, WSCD2, MED22, UGT2B15, RIC1, HLA-G, ATP8B1, GPS2, GINS1, NEFH, MRPL33, RAB4B, NUDC, ANPEP, NUP133, TGDS, ITPA, ZNF337, POLR1H, HLA-DQA2, LZTS3, RHPN2, POLR1A, SNRNP48, MEOX2, LITAF, CELA3A, ATXN2, RFLNB, SLC35B1, IKZF3, RPL21, SEC31B, IL31RA, PFDN5, ABHD12, EHF, MICA, NNT, EIF5A, CLEC10A, PITX3, USP13, PLA2G4F, RECQL4, TFPT, SPPL3, ANXA3, BORCS7, DYRK4, MMP15, TEKT1, SMARCD3, CLSPN, MTIF2, TRPC4AP, NUP155, CWF19L1, TM4SF4, ARL14EP, CHEK2, CTNND2, SLC4A1AP, ZNF101, HMSD, DNLZ, CSF1, ACAP1, SLC25A28, SLITRK2, PKN3, SIRPA, RNF4, PDGFB, KIF9, MTERF2, COL25A1, CYP2A7, SLC16A2, HAPLN4, MUC1, UGT2B28, SFSWAP, UTP20, SCGN, SNX27, OASL, CTSB, SYNJ2, CILP2, FCGR3B, PCCB, UTRN, RPL7A, NR3C2, SLC50A1, FARP1, DDR1, ATF1, RTN4, TRIM34, ZNF512, NRXN3, ZFTRAF1, ELP5, CD3D, IFT46, RNF39, IST1, TONSL, APOL3, MSH5, DNHD1, SACK1E, RIPOR2, FERRY3, SLC10A6, CRMP1, YJEFN3, NEK2, EIF4G3, PKD2L1, CGGBP1, ZMYM4, SLC2A4, TTN, SYTL4, ARHGAP10, JARID2, ANO3, RAPH1, HSD17B6, GSTT2B, ADAMTS7, CD300LD, CCT2, PLEKHA4, KDF1, OSGIN1, CDC42, CARF, GRIN3A, SERPINA1, SOS2, DOCK3, NEURL4, MRNIP, PHETA1, C2CD5, LRRC4C, MUC21, CNNM1, FAM227A, HLA-DPB1, C8orf82, HBP1, EFHD1, ECE1, CPN1, SOX10, DDX17, CLEC4F, TTC28, GPR180, CDCA2, SLC16A13, TRIM26, STAG1, HLA-DRB5, ATP6V1G2, MLIP, PTPRR, AP1B1, ZHX3, L2HGDH, CDKAL1, TNFSF12-TNFSF13, ENDOG, PRPF6, MYRF, MAU2, SFXN2, SPEN, HPSE2, C8orf74, CACNB2, EXOC3L4, ST3GAL6, PHLDB1, TCF19, ENTPD7, EVC, GATAD2A, HLA-DPA1, PNPLA3, BRAP, SLC39A12, HLA-DQB2, RORC, EFNA5, SLC17A4, KIAA1614, MLPH, GJD4, MTTP, SLC5A7, MAL2, NFATC3, RNF175, TLCD2, TMEM263, ATP6V0A1, NEDD4L, PDHB, PDE7B, KRTAP19-1, FYCO1, SURF4, DDX6, AKT2, TP53, ARHGEF19, KIAA0930, POLR3A, NLRP8, GNL1, DDTL, MAP1S, MYMK, CCHCR1, IFITM1, SHROOM3, TMPRSS11E, ANXA9, LGI3, TUBB3, H2BC15, ARHGEF6, IL1RN, SLC35G2, FGFR1, SLCO1B3, ATRN, LRRFIP2, RUNX2, ALDH5A1, TRIM39, OSCAR, SPTAN1, USP43, NOTCH4, CRTC1, BCL7B, AOC3, RPL24, MSRA, FRAT1
